Paper: PMC13704364
Source: Rummagene, which extracts columns of genes from supplementary tables. Genes are given as human symbols even where the study used another organism, and not in the table's order.

Column: v1.xml-Table_7-Marker
Genes (5): ACTA2 CNN1 KLF4 MYH11 TAGLN

Column: v1.xml-Table_8-Variable_Correlated_with_miR-145
Genes (7): ACTA2 CNN1 KLF4 MYH11 TAGLN TGFBR1 TGFBR2
